Paper: PMC12623405
Gene lists read by software from the paper's tables and supplementary files (Rummagene). Names were converted to human gene symbols, whatever the organism studied; row order is not kept.

Column: Table2.xlsx-test_limma_upregulated_marker_t-probe
Genes (597): GBP4, CAPN6, MTDH, TGM4, KCNMB1, DHX32, KRT5, ACTA1, GGCT, PDLIM4, GRIN3A, EMILIN1, KRT14, MCOLN2, RTL6, GBP2, CAMKK2, APOBEC3C, PRDM8, VSIG2, SCNN1G, GPC4, BAIAP2L1, ARHGEF3, KLK11, FGFRL1, PTS, RLN1, PRR16, LRRC31, NDUFB9, SOX15, TRIP6, COL16A1, TRIM36, TCF12, GSTM1, KRT4, GPR87, MEIS2, SFXN2, SYNM, SLC12A2, TRPM8, FNIP2, ITIH5, FAM174B, SOCS3, AGR3, SMPDL3A, NES, ARG2, SERPINA11, EFEMP2, DHCR24, MSMB, H2AC21, GNMT, AGPAT5, SP8, MOXD1, TOR1AIP1, C1QTNF1, FAM3B, KLK2, WDFY1, S100A6, TMEM106B, PRKD1, CYP27A1, GUCY1A1, PXDN, NIPA1, CNN1, COL2A1, CLIC6, GPNMB, KIAA1210, ZNF30, GP2, FOXF1, HSPB7, TMEM35A, COL3A1, GSTM5, KLF6, NDUFV2, KRT13, RB1, IGFBP4, TPD52, CFD, CLDN7, MGST1, ASB2, BAMBI, RAP2A, TENT5B, DUOXA1, APLP2, TMEM158, BHLHA15, ADPGK, TP63, SPON2, PLPP6, SLC45A3, SPDEF, KRT23, POPDC2, AFF3, RBPMS, SLC39A10, H1-2, PROK1, LPAR3, P2RX1, JAG1, THBS2, CAMK1, CD302, EHHADH, EML4, CLDN5, FNDC3A, RBPMS2, GULP1, CXCL14, P4HB, SRD5A2, ADGRF5, ZBTB42, PRKAR1A, ZNF614, FOXN2, CKM, S100A14, USP54, GABRP, SNCG, PLAC9, DUS1L, CD177, MYLK, RLN2, CLU, KCTD12, PTPRK, SLC44A1, AQP11, TFF3, BEND4, HOXC6, HAPLN2, NEDD4L, LRP11, CHRDL1, SMTN, CPVL, ERO1B, NCAPD3, SCP2, CD24, TMEFF2, COL8A1, SLC40A1, FLNA, STRN3, SIM2, THBS4, ITPR3, EHBP1L1, BANK1, SPP1, IGFBP6, HSPB8, F5, LIPA, CX3CL1, OGDHL, CPXM1, HBP1, CRLS1, RHOU, DKK1, MASP1, SLC43A1, WFDC2, GABRE, DUSP5, MYL9, KLHL24, ANKRD50, ITGB4, DHCR7, ITGAV, CX3CR1, SCARA3, TBC1D14, ZNF577, CXCL17, BOLA3, ACTC1, EHD2, S100A2, MMP26, YIPF1, S100A16, RDH11, GNPTAB, CRISP3, CCK, ANKRD37, TCEAL2, PCBD1, KLF13, GMDS, UPK1A, LAMB3, PLEK, SPEG, RGS17, DES, SNX25, VCAN, SLC4A4, COL17A1, CSGALNACT1, TNNC1, MAP4K3, DNAJC19, CBS, COX7A1, FAM162A, LRRC9, YTHDF3, PTPRT, CTHRC1, BNIP3, HSD17B6, CYBRD1, GPR137B, ELL2, RASL12, NCKAP1, GSTM2, RP2, CXCL2, BMPR1B, HPGD, GATA3, FECH, FABP5, COL9A2, TMEM26, JCHAIN, SCGB3A1, TRAM1, UGDH, KDELR3, CD163, FAM107A, DIP2B, JPH4, GPX3, SYNPO2, LDB3, ACSF2, XPR1, CPEB3, CORO1B, SLC3A1, NKAIN1, NANS, DACT2, PCCA, CXCL10, PLPP5, IFI27L2, ELF5, MON1B, ACAT2, LMOD1, DMXL1, RGS5, TST, PDIK1L, ALDH7A1, CDC42SE2, AP1M2, SLC45A2, NSMCE1, DOP1B, GPT2, SLC26A3, ID1, ALOX15B, DDC, ARHGAP28, DPT, H2AC8, ABAT, HOXD11, SRPRB, GNA13, FHL2, TOX3, PCP4, BPHL, DHTKD1, TPM2, BST2, SAA1, KRT7, CYP4B1, ICA1, MYOCD, CKS2, CNOT7, PDE8B, TMEM45B, HOXC4, GABRG3, COL1A2, HOXA13, PYGM, ECHS1, CYP2J2, MAOA, AMD1, TRPM4, SGCA, TM7SF2, STRADB, HSPE1, ATOH8, TXN, SEC24D, AFF4, FKBP4, NEXN, ASAP2, CREB3L4, CLGN, SMS, HSPB6, HMG20B, KCNS3, KHDRBS3, STXBP6, ALDH3B2, SLC30A4, F2R, DLX1, CYP3A5, COL4A6, PYCR1, FHL1, PDLIM7, RDX, GDF15, FLNC, STX19, CRYAB, CPA6, DLK2, CEBPD, ANKRD34B, ANKRD35, MRGPRF, GNG12, REPS2, EXTL2, S100P, SLC5A1, MTHFS, PTAR1, ELOVL7, NCALD, SIDT2, DACT3, PNCK, TLCD4, PIK3C2A, ACAD8, FNDC3B, PDLIM5, F3, TGFBR2, PTPRM, GLYATL1, TRPV6, INSM1, TSPAN1, CDC40, RABGGTB, MIPEP, CCL2, ENC1, FST, OXER1, SORBS1, USP34, CNTNAP2, NEFH, LOX, PTGDS, KLHL20, RO60, HLA-DRA, ELOVL2, LYZ, RTN1, IRF8, ANAPC5, KRT15, IREB2, PIGH, JPH2, TANC1, SLC26A2, CLIP3, THBS1, DR1, APP, ID2, KCNG3, EFR3A, COL10A1, PTPRN2, SPTBN2, SLC14A1, KLK3, IFT57, LGMN, GJB2, GLUD1, PI16, LCN2, CDC42EP5, SLC16A5, SERPINF1, MRPL53, ROR2, ACY1, TUBB2A, FAAH, HSD17B11, RNF41, TNS4, ADGRA2, TLR7, HOXD10, CAVIN1, SPIN4, ATP6V0B, LAMC2, FPR3, TTLL12, FAM111A, LIMS2, DBI, ACTA2, AUH, PRIM2, TUT7, CRABP2, SCGB1A1, PAGE4, ITGA7, DHRS7, PTK7, H4C5, ANXA5, GSTP1, LUM, OR51E1, FAT1, HOXD13, MYH11, KLK15, MCCC1, BMPR2, EIF4G2, INPP4B, PAK1IP1, DEFB1, HLA-DPA1, COL7A1, KRT17, COL23A1, TGFB1I1, CLINT1, NRP1, ITGA5, NTF4, ALDH1A3, DMKN, TWIST2, AIDA, NBL1, CCL21, H2AC20, CDH11, HEATR1, PLA1A, MFSD6, SAMD5, ACTG2, SFXN4, EFNB2, ENDOD1, H2AJ, ZNF613, SLC25A33, CES1, APOF, GGT1, ABHD2, SAMD13, F13A1, SYT13, RPRM, PEX10, HAAO, PPP1R14A, BBS4, LAMC1, LGALS1, GPX2, TMEM126A, CALCRL, SPRY1, MT1A, PLA2G7, SMOC1, CHRM3, DCXR, PDK4, MESP1, NSMCE2, MFAP3, HECTD1, LRRN1, ACADL, CYBB, ABCA1, CXCL9, WFDC1, RAB27A, FLRT3, FOSL1, GHR, ANKRD29, FABP3, MYO6, GALNT3, COL6A1, CSRP1, ALDH6A1, PGM5, ATP5MK, AOC3, FMO5, ITPR1, MAL, SLC1A4, TMPRSS2, TNS1, TMEM123, UNC5A, TWSG1, SSTR1, LIG3, TRIM29, CD40, AEBP1, TRIM2, SND1, HLA-DMB, MIA3, HLA-DQA1, SORL1, ACSM1, RARRES2, SERPING1, COX17, CPD, MYLIP, MAP2, NCK1, PAPSS2, NGFR, MAP3K5, MCCC2, PHLDB2, MS4A6A

Column: Table3.xlsx-PRADuniCox_RFS-id
Genes (199): INSM1, MTDH, MFAP3, YTHDF3, KLF13, MAP3K5, RB1, ANKRD29, SORL1, ADGRF5, STRN3, OR51E1, CD24, LUM, RDX, TOX3, TGFBR2, GGT1, SAMD5, EML4, PRKD1, MAP4K3, TRIM2, TMEM123, SPIN4, CPD, PTAR1, IRF8, HOXA13, IREB2, FOXN2, ASAP2, KCNS3, TOR1AIP1, SYT13, CDC40, LRRC31, COL2A1, PLA2G7, GNG12, CNOT7, SPRY1, COL8A1, MYLIP, HECTD1, EFR3A, TRAM1, DR1, AMD1, COL1A2, HLA-DRA, PLEK, PRKAR1A, KLHL20, HLA-DQA1, SSTR1, FNIP2, PEX10, TCF12, LIPA, RTL6, DIP2B, SLC26A2, KCNG3, SLC12A2, LAMC2, MOXD1, PTPRK, CYBB, COL10A1, PAPSS2, RGS17, SLC5A1, TLR7, KLF6, CD302, LAMC1, ITPR1, HEATR1, NCKAP1, GPR137B, GULP1, SAMD13, PRR16, RO60, ERO1B, CTHRC1, NRP1, KLHL24, RAP2A, CDC42SE2, JAG1, TMEM45B, FPR3, HLA-DPA1, DDC, ARHGEF3, DLX1, CRISP3, CDH11, PDE8B, DACT2, MYO6, HBP1, CALCRL, NIPA1, AGPAT5, TMEM106B, F13A1, LYZ, TWSG1, ENC1, CHRM3, GBP4, FNDC3B, CSGALNACT1, CXCL9, BMPR2, THBS4, ANXA5, LRRN1, APP, XPR1, KHDRBS3, CYBRD1, HSD17B11, MS4A6A, GPC4, RP2, FNDC3A, SERPINA11, ZNF614, NKAIN1, CD163, SLC44A1, FAT1, F5, TANC1, KDELR3, USP34, TMEM26, EIF4G2, TLCD4, ANKRD34B, PHLDB2, CLINT1, PLA1A, AGR3, NCALD, GNPTAB, VCAN, ID2, SEC24D, F3, LRP11, AIDA, THBS2, KCTD12, SPP1, CXCL14, ITPR3, TBC1D14, PDIK1L, NCK1, GP2, COL9A2, GJB2, MCOLN2, CX3CR1, SP8, OGDHL, RGS5, GUCY1A1, MFSD6, THBS1, GPNMB, GHR, SLC3A1, JCHAIN, UGDH, HLA-DMB, CXCL10, COL3A1, CPVL, GNA13, PTK7, LOX, GRIN3A, ABCA1, KLK11, WDFY1, LGMN, PXDN, PIK3C2A, ANKRD50, SLC40A1, F2R, ITGAV, AFF4
